Gene lists read by software from the paper's tables and supplementary files (Rummagene). Names were converted to human gene symbols, whatever the organism studied; row order is not kept.

Genes (16): MTOR FGR RPS6KB1 CRKL NRAS HRAS MAP2K1 PTPN11 ERBB2 CBL RALA EIF4EBP1 FKBP1A FYN SHC1 KRAS
Column: ijms-24-09943.pdf-0-Unnamed_0

Paper: PMC10298070
